Paper: PMC5376761 (part 2 of 4)
Source: Rummagene, which extracts columns of genes from supplementary tables. Genes are given as human symbols even where the study used another organism, and not in the table's order.

Column: EMMM-9-462-s009.xlsx-Dataset_EV7-Unnamed_6
Caption: induced by SPDEF and FOXA3 in common in A549 cells (Fig 6D, red and **Dataset EV7**)  Dataset EV7  Click here for additional data file
Genes (1642): TNS1, SCN9A, L1CAM, RASGEF1A, P2RY1, FAM184A, ADAMTS10, FILIP1, PLEKHO1, SYTL1, GDPD5, SLC44A2, LRP1, ANO5, SCIN, UGT8, DOCK10, PDCD1LG2, ARL4D, OVGP1, GFAP, SPHK1, IL15, TOX3, ADAM18, TGFBR2, PCYT1B, SLC26A1, SEMA5B, NR2F2, OBSCN, PPM1E, LGSN, IL12A, TRPM4, DDX60L, FAM131C, KCNJ2, COBL, COL6A1, PIERCE2, FCER1A, COL14A1, MMD, AQP4, PHOSPHO1, ABCC3, CH25H, SPATA46, KLHL13, CASP4, MAN1A1, RGS2, KCNAB1, KLF11, SH3BP2, F12, GABRA3, CMBL, ZC2HC1A, TNS2, LYPD6, HP, KIF4B, ITPKB, RADX, SREBF1, SPRR1A, SLCO5A1, TYRO3, GMPR, BBLN, PNPLA3, B3GLCT, SCEL, CAMK2G, ARHGDIB, LRP4, CTTNBP2, NOD2, MAP1B, CDKL5, JAG1, DNAJC12, CFD, CLIC3, FRAT1, NKX3-1, KLRG2, DOC2A, STIM2, TPM1, SPRR2G, TDRD10, ANKRD30A, NELL2, EGLN3, REEP1, ATP8B1, CHRNB4, DLL3, GLI2, GCNT1, PIK3AP1, ANG, MYCL, HES2, TRIM2, NLK, COL4A6, MBD5, HABP2, SEMA3B, STEAP1B, WNT3, ENTPD5, CACNA1E, ENTREP1, GCLC, MRGPRX3, FAM133A, SLC25A40, GRIN1, SEMA5A, VWA1, COL6A2, SLC6A9, LRCH2, SLC8A1, TCHH, CRABP2, GNAI1, C11orf86, HCN4, DNTTIP1, TAPBPL, SDK1, DNAJC10, ETHE1, KCNK1, PNMA2, FMN1, ATP1A3, MAGEL2, MMP7, SLC22A15, AKR1B15, PTPRN, NPTXR, KRT7, IL33R, PER2, EIF5A2, CD63, ROBO3, MEGF11, RFPL2, BCHE, DEGS2, BNIP3L, IFITM10, NR4A3, ILDR2, COL6A3, SPRR2B, RASL11B, CTDSPL, ST6GALNAC5, ANKRD44, LRRC73, OXTR, IFI16, SRGAP3, SLC19A3, TNMD, AFG2A, IGSF9B, TESK1, RGS16, ENPP4, APOL3, ZNF468, SHF, TLR4, GEM, IGFN1, ZNF681, PAPPA, GATA3, DENND4A, SCD5, TMEM200C, CERS1, ICA1, SUSD5, INHBB, XK, RET, GFRA2, ALDH3B1, TNFSF9, ADA, SORCS1, C5, PARM1, VANGL2, CDH6, VMAC, ATG4A, SSPN, SLC8B1, RESF1, KIAA0040, POU3F2, SGPP2, HEPH, PCSK2, CTNNA3, VPS37D, FOXA3, ADSS1, ALPP, PALM2AKAP2, TMEM37, ZNF816, PXDN, CDHR1, TUBB2B, ABCA12, LRIG3, SPINK1, DMBT1, SLC6A12, CBR3, SH3PXD2A, GJA1, CDH16, PRKCG, PRR32, SLC39A10, P3H2, CNKSR2, CREB5, NOVA1, TTC9B, FBXO36, KRT1, SPRR1B, RNF39, IRS2, ADAMTS7, CPNE4, IDO1, TPK1, LRG1, EMX1, PAPSS1, IL1RAPL2, SALL1, NID1, COL12A1, CABLES1, FOXN3, FAM161B, MEIOC, CRB3, TAFA5, CAVIN2, TENT5C, FOLH1, SPRR2F, MTURN, NCKAP1L, BPIFA1, LHFPL4, HELB, HLA-C, ZNF703, ECM1, TLR3, TMT1B, GNG4, PATL2, PGCKA1, MAPK4, WDR31, PELI2, SPRR2D, ARID5B, ADM2, NKX2-8, LRRC46, GPR146, HS3ST1, FOXO1, TGFB2, PCSK6, TMEM216, CREB3L4, TBC1D30, PAPLN, GBP4, EDNRA, TMEM100, TMEM150C, GARNL3, TENM4, MTCL1, LIFR, MCOLN2, PRRG4, FXYD3, MAPRE3, PALMD, CKB, MX2, ASPH, SBK1, CPLX2, MMP2, PEAR1, POF1B, SDK2, RTN1, HS6ST2, ANK1, MACROH2A2, CST3, ZNF106, FAM43A, KCNIP4, ACP3, NDRG1, GJB3, RP1, NFASC, EFHC1, B4GALNT3, MX1, NFE2L3, SPRR2A, FMO5, C3orf62, RYR1, ENO3, PER3, ARHGEF16, ELF4, THSD7A, PIR, CLTB, NTRK3, SEPTIN6, TMC4, IGLON5, CA9, SACK1A, RHBDF1, SPATA6L, CCDC69, BDH1, AKR1B1, SH3BGRL2, PKIB, NCR3LG1, MMP16, CMAS, CORO1B, ZNF516, DENND2B, TNFRSF21, LPAR1, EBF2, PADI3, HID1, ZNF132, MAGED2, ULBP2, CRISPLD2, APLN, PVR, AGMAT, GBX2, EVA1A, PHF8, WNT7B, PTPRN2, CAPS, CD244, ADPRHL1, ATP11C, ZBTB42, GLRX, TRPC7, PLEKHA2, RDH10, CALHM2, TLCD2, ZNF227, CCRL2, FSTL4, ELF5, HMG20B, CACHD1, CSMD2, GAS6, KYNU, TNNT1, FHL1, CD38, NEO1, ASAP2, CXCL2, SMTN, SERINC2, GRIN2A, ST6GAL2, MXI1, CPT1C, PIP5K1B, GDF11, RTN4RL2, KLHL29, MPP7, NAV1, FILIP1L, MERTK, ZFYVE28, NR6A1, ANKS1B, SCNN1B, ARK2C, PLA2G4A, CXCL8, GALNT13, SCARA5, ALCAM, SLC16A3, KRT81, BAIAP2, MAP1LC3C, ERVMER34-1, PPP1R11, LHX8, CD22, ZCCHC12, KAZALD1, SLC16A7, EVPL, PPFIA3, GBP2, CYP4F22, KCNK2, RGL1, RBP7, CTSV, PRICKLE1, BCAN, LUM, FAM111A, ABCB11, ANTXR2, DTX4, AIM2, FGA, AKR1C1, SORBS1, GPC5, FLT3LG, PLEKHG4B, GRIK5, CD82, USP27X, ZNF443, TMEM59L, AMDHD1, B2M, RYR2, SLC9A2, DLG3, KLF2, TRIM36, SRCIN1, RAPGEF3, NOD1, ITGA1, PAQR5, P2RY4, DKK3, SPDEF, INPP5J, SHE, FBN1, GPR63, MMP12, CDC42EP5, FMNL1, PSG3, MBL2, CTSB, MYBL1, PIWIL1, ST8SIA2, EMP1, BEX5, SLITRK5, AKR1B10, ACY3, SHROOM3, ROS1, HVCN1, RIMKLA, RHOV, CDYL2, COL15A1, THBD, VCAN, CACNG4, DKK2, TRAM1L1, PRKCH, MMP9, DOCK4, CCDC170, SNX10, TSPAN13, KCND2, AMOT, PRLR, RHBDF2, ZNF354A, ARHGAP28, LARGE2, ZFP36, SLC39A8, VEGFA, ARHGEF25, RAP2A, JPH1, ATOSB, RANBP6, OLFM1, EEF1A2, FBN2, OSBPL5, TBX3, CSRNP1, NSG1, CARD14, LRP3, CHIC2, PDE5A, ALDH3A1, PEX5L, GNAL, APBA2, B3GNT6, BIRC3, ICAM1, SLC1A5, GRIP1, SYTL5, TRPA1, G0S2, FZD4, CCNYL1, RASGRF1, MYZAP, SLC25A45, LRRN2, SCARF1, KLHDC8A, KCNJ14, HLA-B, CLCN4, TINAGL1, ADAMTS8, NIBAN1, CPE, PDE7B, ITGBL1, RASD2, CLIC5, ADAMTS9, PDE6G, DCAF8L2, HES4, ITGA7, PRKG1, MAP2K6, PCOLCE2, IGDCC4, DSC2, EFEMP1, S100A3, LURAP1L, PRR15, LSS, DNAJB4, PLA2G15, BMP2, STC1, OSBPL6, KIF4A, LGI3, TRPM6, YPEL2, SPINK13, INSC, MAOA, COXFA4L3, FAM20C, TCN1, SERPINH1, KCNG4, ARHGAP23, ABAT, KCTD12, IL6, CD44, BDKRB1, PPM1L, TFCP2, SNCB, CACNA2D1, SHH, HSPA12A, TTYH2, ICAM3, PLB1, MILR1, CCDC184, INMT, FHL3, CRYM, KRT15, FOXA2, BAIAP2L2, ESAM, NMRK1, ADM, FGG, NAPSA, DPY19L2, RGS4, ALX4, ETNK2, JAZF1, TRIM3, CALCA, CADM4, ATM, RRBP1, RNF180, GPR160, UACA, RAB3B, MRC2, LRRCC1, TDRKH, SNAP23, GXYLT2, TNFRSF19, MYB, AASS, CCDC102A, SVIP, P3H3, MMP3, SCN1B, SLC29A4, RCN3, MMP25, ERC2, CD24, SAMD9L, SYTL2, TFCP2L1, MARCHF2, ENPEP, ZNF219, SKIDA1, APCDD1, PKIA, PAG1, NR2F1, CEP55, RBP4, FIBCD1, YIPF1, CHST1, IL7R, SMIM10L2A, KIF13B, C10orf105, CKMT1B, NR0B1, DOCK2, RPS6KA2, SLC6A14, TCF7L1, GPER1, CYP4F12, OCEL1, BEST3, SEMA4G, TEX15, TMEM121B, HIC1, CST4, HSD17B6, LY96, POU2AF3, MAFK, ANKRD34A, LRRTM3, MCCC1, DNAJC22, CR2, TMEM71, KIF1A, MGARP, RRAS, KRT80, TMEM87B, DBP, CEACAM4, EPHX1, GGN, TMEM86A, KBTBD8, UCN, BTN3A2, PHGDH, LSR, MCTP1, RELL2, COG3, IRF1, CA2, TSC22D3, RBMS2, ADAMTS1, CADPS2, CRNKL1, ISG20, COL4A1, ITGB4, CDH3, STON1, NNMT, NOTCH3, ARSG, ALPG, PHACTR1, GALNT3, ITGA2, PTPN21, ANTXRL, CBLN2, KCNJ6, DIRAS1, CXXC5, CHDH, FMOD, HES7, CRIP1, FBXW10, CNTN1, KCNH1, SLC25A21, DPYSL5, RAB3D, FZD7, ABCC9, STXBP4, AGR2, SLC7A2, NDNF, LAMC3, MGAT4A, APLP1, TWIST2, UAP1, MGST3, RARA, STARD8, FUOM, VXN, PLCB1, GBP1, DST, PLAAT4, CHST4, SERPINB8, NT5E, TFF1, SLC2A3, PCDH1, ASS1, ETV1, ZNF774, CILP, CNN1, PLEKHA5, CX3CL1, OLR1, BCL2L11, PPP2R2B, ZGLP1, PLXNB3, UAP1L1, MYO1D, N4BP3, SERPINA1, GNAZ, BMERB1, ZBTB47, SGK2, TINCR, ALDH6A1, MUC5B, GATA2, PTPRS, LY6E, SAMD5, LAMA1, CRY1, DNAAF3, BEND7, AKR1C2, LTA4H, PDE2A, NAGA, GLB1L3, AWAT1, DTNA, IFT27, CTAGE1, SH3PXD2B, VAX1, FGF5, ADPRH, RABL2A, GALNT6, MYL9, ZNF823, B4GALNT4, C2orf72, SMURF2, PRKCQ, THY1, S1PR5, FOSL2, ACSF2, C4BPB, CRISPLD1, GFRA1, MAPK8IP2, LOXL2, CNRIP1, CHRDL1, RUSC1, TANC1, SMPD1, SLC40A1, CYP24A1, RSRP1, GIP, CPLANE2, FAXC, CSAD, VPS37B, PDGFRL, KLHDC7A, ZNF44, SFR1, TSPAN8, THBS1, LRRK2, TAOK3, BLVRB, ERBB4, ALOXE3, HOXB4, CFI, RCAN1, CNNM4, LHFPL6, DNAAF11, CES1, TIMD4, MBD1, TSPAN33, GARIN2, IL6ST, AP2S1, PRDM1, ACSL5, MAF, PLCG2, KCNMB4, ACHE, HNF4A, HENMT1, GALNT14, TPPP, SP140L, FBXO2, CRIM1, GLS, DDIT4, SLC4A3, PTPRF, SYT12, SGCD, MYO15B, SKOR2, ITGA6, SDC1, IGF1, ATL1, C3orf70, C1QL1, MPP1, NUDT3, SAMD12, RIC3, GRID1, TRPS1, COL26A1, TRPC6, PLEKHH2, CLMB, KCNH2, PLIN2, ADH6, GAL3ST1, LENG9, ANKRD1, IL37, TP63, CCDC3, CD70, DZIP1L, OLFML2B, PLA2R1, GLIPR2, SLC17A7, GMDS, DENND2D, NPC2, SOCS2, ZNF30, AKAP6, CCDC149, TPM2, KCNV1, GYG2, BACE2, TNFSF13B, PLCXD3, COL13A1, SMOX, PHEX, FAR2, SYT7, NANOS1, TCF7, KCNAB3, MAL2, GNG12, WT1, MMP1, SLC12A7, TTC39B, LAMB3, CYP4F3, LAMA2, ARC, GLUL, ARHGEF4, UNC13A, SFTPD, SLC51B, VGF, DNAJB9, RARG, SLC43A2, PGR, MAPT, MACROD2, PAQR8, SPP1, DCXR, PCCA, RBP1, VASP, GGTLC1, MEIS2, SWT1, LIAT1, TGM2, CKMT1A, ALDH1A3, S1PR1, KSR2, GNLY, TADA3, SMPDL3A, SDHA, SFTPB, CAMKK1, NR5A2, PPL, XKR9, ARL15, BHLHE41, SERTAD2, SMIM3, GPR162, ACTC1, TSPAN12, CADM1, SEMA6D, DCBLD2, LIPG, CMTM8, KCNJ11, ADAMTS14, CAMSAP3, ZNF22, NEBL, TMEM45B, KCNJ16, CDC42EP2, AIF1L, MRAP2, TGFBI, SERTM1, KCNA3, ARAP2, BICC1, C9orf152, ZNF185, CDON, AHRR, MCAM, BMP7, PCDH20, LPAR2, CHRD, ARAP3, SLC4A11, ZNF488, AHCYL2, SEMA6B, POLR1H, ANXA6, VWA2, C3orf52, RHBDL3, LGALSL, AKAP7, ESM1, CBX2, PAX7, IL7, ABCG1, ADAMTSL1, S100A13, C1QTNF6, ALOX5AP, CFH, EPOR, STX3, HOXC13, CDS1, STRA6, ASPNAT, SLCO2B1, C21orf91, ITIH6, ENTPD2, P4HA3, BHLHE40, TIMM23B, CDCP1, CD14, FNDC4, ZEB2, COL19A1, SDC2, MEI1, REEP6, DCLK1, IL18R1, TDRP, SUSD4, RIMS4, TBATA, NUPR1, SLC35F3, EMB, MARVELD3, RAB6B, GABBR2, SLC18B1, SPRY4, ABCB4, DCP2, PAX5, SRPX2, TM4SF1, WNK2, SAT1, OLFML2A, LGR6, FNDC5, PSD3, INSL4, IGFBP3, ARFGEF3, TBC1D12, RNF128, CLMN, PLSCR4, RERG, CDC26, NRGN, YAP1, CNIH3, FAM171B, RASSF5, SEL1L3, PDE11A, MAML2, RTKN2, BASP1, RBPMS2, REPS2, AHDC1, SYNPR, HUNK, GALNT12, NHERF2, SYT9, IDUA, PPP1R15A, ITGA2B, EPAS1, MUC2, MYH14, CLCF1, CCDC85A, FCGRT, SLC35A1, RBMS3, LTBP2, SERPINB9, PGBD5, CRHR2, KHDRBS3, TRIB2, CCN5, ATOH8, SUGCT, SGPL1, TP53I11, SPOCK1, EFNB2, PSD4, TTC39C, GREB1L, CTDSP2, CRACR2A, SCARA3, TMPRSS2, LRP2, LIMS2, PPM1K, TIGD2, FAS, ARHGAP20, RSPO3, PRDM13, ADD3, RIMS3, PLAT, TMEM38A, KRT6A, FAAH2, NRG1, FNTB, IL31RA, DNER, PHLDB3, DUSP10, L3MBTL4, JPH3, ADCY6, ST6GALNAC4, COL18A1, PLAUR, GABRB3, DKK1, CA12, GLDC, GATA5, COL4A5, LRRC3, MAP2K3, HLF, GPR137B, FAM229B, PPP1R13L, EDA, SGSM2, SIRPA, EXPH5, CACNB1, GAP43, SDC3, CYP26A1, XYLT1, MT1F, CFAP206, OAS2, GSDMC, PITPNM3, ADGRA1, MAP2, WNT5A, NRCAM, ATP8B3, ST3GAL1, XBP1, MOCS1, PTGR1, TRAK1, PAOX, TRIML2, ZNF253, CCDC134, SPRED1, PLCD1, SH3RF3, TM6SF1, GPC1, CAMK2A, ADAP2, PAEP, MITF, MAPK11, SAPCD2, NECTIN1, DCSTAMP, SNTA1, TRAPPC6A, DNAAF6, CDH11, TCAF1, PALD1, CHD5, SPAG4, FGFR1, BAHCC1, IFIH1, VIPR1, TMEM51, FRY, ZNF704, RASGRP2, SNN, ITGA3, EDIL3, DPP4, SUOX, MAST4, APLF, STMN3, PGAP4, LBX2, HKDC1, SYBU, TMOD1, MALRD1, CNR1, ZNF35, S100A16, RARB, ZNF525, ZNF467, JPH2, HEXB, PNKD, ARG2, FOXL1, SLAMF1, MYO16, SOX9, HSH2D, KCNN4, CMPK2, GBE1, TRPV2, MGAT5B, SHROOM2, IGSF11, PCDHGC5, ATP9B, ST3GAL6, PLAU, FN1, ACP6, PTK7, VSTM2L, FUT8, CXCL12, KIF13A, FNDC10, EXOC3L2, SPRED3, KIRREL1, ADGRV1, ADAMTS3, MB, CORO2A, SHC3, NECTIN2, LFNG, MAML3, ABCC8, NPDC1, TMEM125, ZNF469, PTPRU, C16orf89, SLC4A8, GSTA4, HMGCR, INSYN2A, A1BG, FBXW10B, S100A2, ARRDC4, ZNF827, PALM, EBF1, CEACAM1, NAV2, RAPGEF5, NCAM2, RUNX3, STING1, ST3GAL5, CCDC70, CPT1A, TTC9, SLC24A3, PTPRO, ADGRB2, CREB3L1, RSAD2, SH2D1B, VEGFC, GCOM1, KIF12, GRB10, SLC43A3, RNF157, FGB, CHST15, SLC16A4, HOXC9, MGP, FAXDC2, RFTN1, CPAMD8, CD274, CST1, COL7A1, NRIP3, INPP4B, EFNB3, PRKCB, TC2N, SPTB, TNFSF15, IFT43, SYNDIG1, COL5A1, LAYN, SLC2A12, KLF15, OTULINL, SYT13, ZNF888, ITGB3, FRMD4A, PPEF1, TJP2, RASA3, SFRP5, NIPAL2, PLEKHB1, BARX2, WLS, RBBP9, DLG4, CDH17, IGFBPL1, TMEM184A, EIF1B, BATF3, FGL1, SORL1, BIN1, PPFIBP2, XPNPEP1, VWDE, NPY4R, CA13, IZUMO3, DNAH2, PCNX2, KIRREL3, BMPER, PLPPR3, NES, GATA6, GPR87, CDC50B, MAPK3, C20orf141, SEMA3A, TINAG, APOE, TMC6, ITGAV, KCNF1, KCNK10, S1PR3, KRT5, S100A5, MLLT3, MT2A, CYP1A1, DMD, SLAMF9, LAT2, ALK, MEGF10, DPYSL2, ASB9, DSE, KLF8, MUC5AC, GALNT18, EMP3, MPZL3, SRARP, NTN4, NPR3, PAPPA2, SCN3A, CAPN8, FAM167A, MCC, TUBB4A, IL1R1, ADAM23, SYT5, CHST11, PDGFB, SLC7A8, KIF7, SPARC, DSG3, RNF144B, GOLGB1, AVPI1, VEPH1, C9orf43, NCALD, GCNT4, PSG6, RNF103, TMEM98, NFIX, IGFBP1, CTSH, ZNF83, LAPTM5, SPNS2, SLPI, WIPF1, TRABD2A, CLSTN2, APOC1, DDC, PTPRCAP, SDCBP, VSIG1, ALX1, IRS1, SEMA3C, LCA5, TSPAN18, MANSC1, CRISP3, COL5A2, GRAMD2B, KRT2, LZTS3, JAG2, GCAT, CST2, PLCB4, ERBB3, SEC14L5, RTL9, DAAM2, EPHB3, TBC1D2, PRSS3, ADAM11, FAM107B, LMCD1, EPHB2, STK32B, TIAM1, ROPN1L, PPFIA4, ARL4C, DIRAS3, AMBP, LINGO1, PCDHGB3, SUSD2, GLI3, ARMCX6, TAT, CAPG, EML3, ASAH1, RASGRP3, ERI2, SLC35F1, BOC, ARSI, ARHGEF2, EIF4E3, PLEKHG2, MMAA, BIK, FLT4, DIP2C, MTUS1, NEFL, BEAN1, MTARC1, INSYN2B, ZNF670, DTX1, PLXND1, GLB1L2, GBP3, MDFI, SPRR2E, PKP2, FLRT3, PLXDC2, SERTAD1, PTPRB, CBS, SAMD4A, KCTD15, SULT1C2, DHRS9, ANKRD37, TRIM22, SYNGR1, SLA2, SEPTIN3, PRUNE2, GRIK2, MMP28, SLC44A5, LRRC75A, NLRP12, LARGE1, NOSTRIN, CDH23, PPP1R3G, AQP1, HMCN1, ELL, PRDM8, SFTPA2, FOXC2, SFMBT1, LYNX1, KCNG3, ZNF630, NAMPT, AKAP1, TP53INP2, TNFRSF11B, NUP62CL, ENTPD3, SCN4A, DIRAS2, UNC5A, SRPX, GAB3, FBXL16, TMEM63C, RPS6KA5, ZNF860, PITX2, CDK6, MUC1, DNAJB5, BST1, KIF21B, LHPP, MAST1, SFTPA1, ADAM19, COL2A1, MDGA1, CEP126, MYADM, MPP2, COL8A1, STARD13, A2M, GFOD1, LBH, PPT1, PDIA3

Column: EMMM-9-462-s007.xlsx-Dataset_EV5-Dataset_EV5_Top_200_VTCN1-highly_correlated_and_Top_200_PD-L1-highly_correlated_genes
Caption: 105 NSCLC cell lines were induced in human IMA (Fig 3C, left panel and **Dataset EV5**)  Dataset EV5  Click here for additional data file
Genes (193): ELF5, IRF6, GOLPH3L, GAB1, MOB3B, EFNA1, MUC1, PRRG4, CD46, SPRR1B, ATOSA, CRB3, CARMIL1, MAP7, FUT3, ERBB2, UPK2, SLC29A3, COMT, SPRR1A, EPN3, TSPAN13, BARX2, FXYD3, CPNE4, ANK3, TMC5, PPL, ERP27, NECTIN4, TINCR, SMIM5, ESR1, TMC4, MARVELD3, DSP, TTC9, ACP3, MPZL3, BICDL2, CLDN8, MB, CLDN7, ILDR1, PRSS27, CRISP3, PRSS22, PRSS8, LLGL2, PLEKHG6, TMPRSS13, PATJ, DAPP1, RAB25, GRHL2, TC2N, GOLGA5, SYT8, RNF222, ESRP2, IQANK1, EPS8L1, CDH3, IVL, FLVCR2, ALDH3B2, F11R, BLNK, TMEM254, STEAP4, PRKCH, ADGRF4, RNF144B, MUC20, TRPM4, OVOL2, RNF141, B4GALT4, TMPRSS2, TMEM125, IGSF3, CDH5, PLEKHF2, GSDMC, PCDH1, CCDC186, PSD4, EPHA1, MUC16, IL36RN, B3GNT3, GOLPH3, BCAS1, MPP7, TSPAN1, TCHHL1, CXCL16, SYNE4, TMED3, POU2F3, CYP4B1, S100A14, CDH1, B4GALT1, C1QTNF6, TMPRSS11E, IL17RE, INHBB, ACE2, BSPRY, VGLL1, SOWAHB, BRWD1, ARRDC1, MSLN, STX19, GALNT3, ABHD17C, SH3YL1, CLEC7A, OVOL1, PRRG2, TBX6, FNBP1L, SLC44A3, C6orf132, SLC35A3, LRRC1, LIPH, TEAD3, MUC15, CLMN, C11orf52, ANXA9, ESRP1, AGR3, SLPI, MPZL2, ARHGEF38, LGALS3, ADGRF1, CDC50B, KLF5, ASAH1, KLK5, FBXO34, XBP1, SLC44A2, SPDEF, YPEL3, B3GALT4, ST14, TACSTD2, NHSL3, ELF3, SPINT1, LAD1, RNF19A, EPCAM, SUSD6, NAALADL2, MFSD6L, GRAMD2A, DENND1C, CGN, CDC42BPG, CDS1, GRHL1, RNF223, KDF1, ARSH, CAMK2G, BNIPL, MYO5B, MAL2, DDR1, RASEF, PSG8, TJP3, MANBA, PIK3IP1, LITAF, CATSPERB, ITGB6, C1orf116, SPRR3, MMP15, TRIM29, RBBP8NL, RREB1, CD24, ERBB3, ABCA12

Column: EMMM-9-462-s007.xlsx-Dataset_EV5-Unnamed_3
Caption: 105 NSCLC cell lines were induced in human IMA (Fig 3C, left panel and **Dataset EV5**)  Dataset EV5  Click here for additional data file
Genes (175): WFDC13, BTN3A3, SH3KBP1, RHOC, RUNX1, FILIP1L, SPOCD1, CASP4, CAPN2, HRH1, TRIM25, CAB39, CDCP1, FEM1C, DCBLD2, ZNRD2, TNIP1, CCN1, ZNF185, SEMA7A, ETS1, IL36R, ANKRD13A, TSC22D2, ABR, SMURF2, NABP1, ELK3, TRIO, G0S2, PALM2AKAP2, EVI2B, MBNL1, ADRB2, C11orf68, GNGT2, BMAL2, CDA, NFKBIZ, IFI44, IL31RA, STK17A, TMEM106A, BCL10, CCDC69, AIM2, SAMD9L, IL33R, EHD1, LUZP1, PTPN22, FBXO32, ARHGAP10, DUSP10, CD68, NOTCH2, SAA2-SAA4, CDSN, STK10, TNFRSF9, ACSL4, LDLR, CIITA, ICAM2, CCRL2, FOSL1, MT1E, TXNIP, PARP12, CFLAR, PIK3CG, UBA7, ABLIM3, SLC9A7, CHPF2, PYHIN1, CST6, PLAUR, ARPC2, PDCD1LG2, NEXN, SH3BGRL3, CHST4, EREG, F3, STRIP2, ARHGDIB, GIT2, PLGRKT, CSF2, UHRF2, GBE1, DDX60L, SERPINB7, CASP5, TCAF2, IFI16, THEMIS2, QSOX1, HACD4, MGLL, ICAM1, IFIT3, FBXO39, SLFN5, SP140L, PLEKHN1, TAOK3, ITGA2, PLCZ1, SP100, SLC43A3, GBP1, EHD4, SP140, TTLL11, APOL3, SCARF1, MICAL2, TAP2, SHROOM4, TRIM8, ADAM8, EVA1A, IKBKE, PXN, SLFN12L, GNA15, RAC2, TRAF1, TRIP6, CASP10, FAM3C, RASA1, PML, CYTH4, BMP2K, GBP3, PPP1R18, TMEM154, SP110, ACSL5, PELO, FLNB, CCDC85B, CD74, RIC1, NT5E, CSF1R, NCEH1, MET, MYH9, HIPK2, NLRC5, CFAP251, LIMK1, PLAU, ENG, MOB3A, TRIM34, GPR68, PDLIM4, ITGA3, ELL2, NBPF10, MAN2A1, ANTXR2, SLAMF7, ENC1, PARP15, VNN1, RALB, TGM4, DPP9, GALNT5

Column: EMMM-9-462-s007.xlsx-Dataset_EV5-Unnamed_6
Caption: 105 NSCLC cell lines were induced in human IMA (Fig 3C, left panel and **Dataset EV5**)  Dataset EV5  Click here for additional data file
Genes (191): TACSTD2, CCDC146, CFAP74, MARCHF10, LRRC75B, MUC16, SPAG17, KIF7, CFAP57, ZNF212, IGSF9, IFT70A, SLC35A2, RBBP8NL, RAB11FIP4, DNAJA4, ELF3, GK5, FARP2, CAPSL, ARHGAP8, FOXB1, SPAG1, TMEM130, SLC37A3, GRHL3, GBP6, ANKRD35, KRT40, PKP4, TRIM45, HS3ST1, PLEKHG4B, C7orf57, NWD1, KRT19, COL9A2, BICDL2, WDR38, ZBBX, FUT6, RIPK4, SMO, CCDC74A, GABRP, BPIFB1, RNF222, ABCA13, GLB1L2, CYB5R2, TMPRSS13, KIF6, SSX5, CNGA1, TMPRSS4, RHBDL2, KLHDC7A, ITGB8, CLMN, CFAP45, ARFGEF3, CCDC40, TMEM40, STK38, PLEKHG1, MYB, TINAGL1, VGLL1, TMEM270, IPO13, ST6GALNAC1, PSCA, EYA2, CAPN13, CABCOCO1, C2orf81, FGFR3, PLEKHS1, SYTL2, PROM1, CFAP210, RHPN2, DMRTA2, CAPS, DNAH3, SYCP2, PRSS8, GCM1, PIWIL3, RIBC2, ARMC3, GDPD3, DUSP10, OVOL1, ALDH3B2, PPP1R14C, PTPRZ1, EFHC2, POR, GALNT6, LRRC46, ST14, SPTSSB, TEKT2, NR2E1, CST6, DRC1, CFAP52, CYP2J2, UPK3A, ROPN1L, CD24, LSR, BBOF1, ROPN1B, ILDR1, NEK11, EHF, MYH14, MAP7, TRIM62, CCDC74B, RSPH10B2, CFAP263, LCA5L, SEPTIN9, GGT6, OVOL2, ADGRB2, MS4A8, ADGRG1, CLIC6, SLC60A1, EZR, CDH1, MUC20, RAB11FIP1, NECTIN4, SLC39A11, GRHL1, ODAD4, CCDC87, PTGFRN, RAB36, KRT23, CACNG4, NYNRIN, VAV3, ESPN, CHMP4B, RSPH1, CLDN4, CRPPA, PIK3R3, SOX2, MAB21L4, EFHD1, WNK2, SVOPL, ANKRD34B, NTN1, CD82, MAK, PLEKHG7, MARCKSL1, ORAI2, TTYH1, EPB41L1, IKZF2, FRK, IGSF3, SERTAD4, EPN3, CLDN9, LYNX1, PRSS22, CCDC148, CCNI2, RAB19, RNF144B, IQCC, NHERF1, AMOT, CRACDL, ZNF341, PLEKHG6, SAMD12, KPNA7, LRRC43, CLDN3, MACC1

Column: EMMM-9-462-s007.xlsx-Dataset_EV5-Unnamed_9
Caption: 105 NSCLC cell lines were induced in human IMA (Fig 3C, left panel and **Dataset EV5**)  Dataset EV5  Click here for additional data file
Genes (197): TNFAIP3, C1QB, PTAFR, CFLAR, SLCO2B1, IGSF6, LILRB4, NCKAP1L, C5AR1, CCR5, TFEC, MNDA, CD14, IL21R, CD53, LAP3, TAP1, VSIG4, ADAP2, STAT1, CCL4, FPR1, LAT2, AIM2, FCGR2A, CLEC5A, DOCK11, FYB1, MPP1, CD84, NCF2, SIGLEC9, DSE, CD109, LRRC8C, RAC2, DOK2, MRC1, SIGLEC7, CCDC88A, CD180, LAPTM5, CD80, PIP4K2A, LRRC25, LCP1, FCGR3A, TAP2, EPSTI1, CYBB, CYTH4, ADGRE2, C3AR1, EMP3, C1orf162, CD33, CD300C, MPEG1, CD163, NLRC4, LILRB1, CTSB, STX11, LILRA6, GBP2, GBP5, GBP1, WIPF1, SIGLEC5, PILRA, SLA, PI4K2A, IL12RB1, FGR, TGFBI, C1QC, CD226, MS4A4A, ARHGAP9, MYO1G, STK10, AQP9, PLEKHO2, SIGLEC1, SLC37A2, MSR1, PTPN22, ZBED2, NLRP3, MYD88, MICB, ARHGAP30, IL15RA, SLC31A2, RIC1, CCR1, CD68, SAMD9L, LHFPL2, MS4A6A, KCNK13, FGL2, RASSF4, CD300A, MYO1F, TLR4, HCK, PPP1R18, WARS1, PLEK, ZNF804A, CLEC4A, PIK3AP1, SNX20, PTPRC, MYO5A, FAS, AIF1, MARCHF1, BTK, EMILIN2, HAVCR2, OSCAR, TNFSF13B, CSF1R, MAP7D3, ADAM19, PLAU, GNA13, MAFB, ALOX5AP, PIK3R5, BCL2A1, CORO1C, DCBLD2, TNFRSF9, CSF2RB, BMP2K, CMKLR1, C1QA, APOL3, LPXN, ELK3, SIRPB2, PTPRO, CXCL10, PTPN7, PDCD1LG2, IL2RA, NLRC5, SPI1, LILRB3, DOCK2, THEMIS2, MDFIC, LCP2, SLAMF8, SASH3, FPR3, DAPP1, ITGB2, SIRPB1, TLR8, MCUB, SIRPA, RELT, ESYT1, IL10RA, FCGR2C, CD86, GLIPR1, GAL3ST4, SIGLEC10, FCER1G, RASAL2, GPR65, MEFV, JAK2, UBE2L6, ITGAM, GPR84, NRP2, CD209, TRPV2, LAIR1, SAMSN1, SAMHD1, NABP1, HK3, AOAH, BIN2, SELPLG, DOCK10, SH2B3, LILRB2, FCGR1A, P2RX7
